Source: Rummagene, which extracts columns of genes from supplementary tables. Genes are given as human symbols even where the study used another organism, and not in the table's order.

Genes (9): PLK1 POU5F1 GAPDH MEIS1 KLF4 NANOG BMI1 SALL4 PIWIL1
Column: 12885_2020_Article_7307.nxml--Gene
Caption: Tripure reagent (Roche, Nutley, NJ) was used to extract RNA from GFP and GFP-shMESI**1**  Primer sequences used for qRT-PCR in this studyMEIS1BMI1SALL4KLF4OCT4HIWIGAPDHNANOGPLK1

Paper: PMC7441725
